Gene lists read by software from the paper's tables and supplementary files (Rummagene). Names were converted to human gene symbols, whatever the organism studied; row order is not kept.

Genes (9): BAX ATG7 SOD1 BCL2 MAP1LC3A AKT2 BNIP3 MAP1LC3B ATG5
Column: animals-13-01475.nxml--Gene_Name
Caption: gene in the GenBank (these genes, their primers sequences, amplicons sizes are summarized in **Table 1**)  The names of the tested genes, sequences of primers, sizes of PCR products, and accession numbers for RT-qPCR experimentsATG5ATG7BNIP3LC3ALC3BAKT2BCL2SOD1Drp1BAXNF-KBGADPH

Paper: PMC10177052
